Gene lists read by software from the paper's tables and supplementary files (Rummagene). Names were converted to human gene symbols, whatever the organism studied; row order is not kept.

Genes (17): ACP2, CFAP74, CUBN, CYP2E1, INSYN2B, LRRC2, NNT, PLLP, PTCH2, PTPRC, RFLNA, SCN2A, SPNS3, TCF7L2, TDRD3, TDRP, TRPV5
Column: 13018_2018_Article_989.nxml--Gene_symbol
Caption: Based on the information in the STRING database, the gene interaction network contained **3**  The core genes and their corresponding degreeMPOOPN4GNRHR2LTB4RPRL

Genes (5): BCL2, GCG, GNG13, NMUR2, NOTCH1
Column: 13018_2018_Article_989.nxml--Gene
Caption: Based on the information in the STRING database, the gene interaction network contained **3**  The core genes and their corresponding degreeMPOOPN4GNRHR2LTB4RPRL

Genes (5): AVPR2, FFAR1, GNA14, KALRN, PMCH
Column: 13018_2018_Article_989.nxml--Gene_1
Caption: Based on the information in the STRING database, the gene interaction network contained **3**  The core genes and their corresponding degreeMPOOPN4GNRHR2LTB4RPRL

Genes (5): CYSLTR1, EDNRB, PTPRC, UTS2, UTS2B
Column: 13018_2018_Article_989.nxml--Gene_2
Caption: Based on the information in the STRING database, the gene interaction network contained **3**  The core genes and their corresponding degreeMPOOPN4GNRHR2LTB4RPRL

Paper: PMC6234628
